Paper: PMC12429764
Gene lists read by software from the paper's tables and supplementary files (Rummagene). Names were converted to human gene symbols, whatever the organism studied; row order is not kept.

Column: ijms-26-08646.nxml-Table_1-Gene
Genes (11): FASN, PLIN2, NOS3, CD14, NT5E, CD34, CD36, FABP4, GAPDH, PECAM1, ANPEP
